Gene lists read by software from the paper's tables and supplementary files (Rummagene). Names were converted to human gene symbols, whatever the organism studied; row order is not kept.

Genes (10): ASMTL, CCR1, PTN, SNAI2, TNFSF10, S100A8, CD163, NENF, BRD1, CALR
Column: main.nxml--Gene
Caption: to experimental confirmation by RT-qPCR using identical samples as analyzed at the expression microarray (**Table 2**)  RT-qPCR experimental confirmation of top differentially expressed genesa in Gene-chip profiling profiling in placentas from recurrent miscarriage(Cases n = 4, controls n = 6)Fold-changeASMTLBRD1CALRCCR1CD163NENFPTNS100A8SNAI2TRAIL

Paper: PMC3562443
